Paper: PMC9551059
Gene lists read by software from the paper's tables and supplementary files (Rummagene). Names were converted to human gene symbols, whatever the organism studied; row order is not kept.

Column: 41598_2022_21466_MOESM2_ESM.xlsx-All_protein_ID_s-Unnamed_24
Caption: Supplementary Information 2
Genes (1224): ALDH3A2, PSMB1, HSPA4, EIF3A, CYC1, BPGM, TMX4, SGTA, TSC22D4, EIF2A, GRN, FETUB, VDAC3, BSG, DLAT, ITIH1, CTSB, DDAH2, PSMB7, ATP1A1, SVIL, AAMDC, PYGL, ACP1, HSPD1, DTNA, PSPH, CUTA, GPHN, NDRG2, FUS, SERPINA1, PRDX3, PSAP, PHB1, EIF2S1, TCEA2, ATP5PD, COX7A1, ADGRE5, RAC1, PGRMC2, TMSB4X, SH3GLB1, TOM1, PPP2CB, ZFAND2B, PDHB, CDH15, CDC26, RPS28, COX19, HSP90AB1, HEXIM2, UBQLN2, IVD, COX6B1, AVPI1, LSM14A, OGDH, PGAM1, CABP1, CLNS1A, ADH5, LDHB, BDH2, TPM1, FASN, HCLS1, CZIB, DHRS7C, MB, SF3B2, TMA7, DECR1, ACTBL2, MTCH2, CACNB1, GSN, PGK1, ETFA, RNF126, TIMM10, MAP1A, QDPR, AGFG1, SCN7A, RAD23B, EIF1AY, FUBP1, RPL18, MYBPC1, RPL3L, TPM2, UQCRFS1, TUBA8, MAN2B2, KLHL40, CPPED1, ACTN1, ATP5F1C, PSMA1, KCTD16, EIF5A, HINT1, DLD, FITM1, UBE2N, OSBP, TUBB4A, ABCF1, STBD1, SAFB, TMEM263, NHERF1, GPI, MYOZ1, ACADSB, PSMB2, MYH1, NUCLEOLIN, NDUFA5, PCLO, MYL3, IDH1, PHPT1, STXBP1, FXR1, MT-ND3, CCT3, SGCG, MECP2, ATP2A2, CBX1, HPX, EPDR1, PPP1R3A, PAFAH1B2, PLIN3, KLC2, NAXD, MT-ATP8, GPS1, DBI, RCN2, SCRN3, SRL, ENO3, DR1, SMYD1, CISD2, TMOD4, SLC16A1, MCFD2, SERPINH1, MAPT, NDUFB5, RDX, BRI3BP, GRPEL1, NFU1, EIF4EBP2, YBX1, CAVIN1, PGAM2, WIPF3, S100A13, SYPL1, TLN1, PODN, RTN3, STMN1, AHNAK2, CA3, PLIN4, IMPA1, NDUFS6, MYLK2, RPS25, ACOT4, GOT2, SH3BGR, PHKB, PTPN12, RPS3, SLC1A2, PHLDB1, ABRA, SYNCRIP, HMGB2, KLHL41, PHKA1, VAPB, ZNF207, COMT, HMGA1, S100A6, GCSH, SCN11A, PRELP, ENO2, KGD4, BLMH, DHDH, RAP1B, PALLD, PFN2, VCAN, TNS1, ATP1A3, COL1A1, ATP5F1A, YEATS2, FAM114A2, EIF5, SNCG, HSD17B12, FMOD, UBXN1, PACSIN3, NEB, DST, TPM3, ATP5MK, NEXN, IGFBP5, RIDA, TPD52L2, PMP2, CAPZB, CFL1, RPS13, ZYX, DNPEP, CHCHD10, MTDH, LSP1, CSRP1, ACAT1, FXYD7, HAUS6, MYH7B, SYPL2, PFDN2, HNRNPD, FKBP7, MYOZ3, EIF1, FGA, FDX1, CETN2, DAZAP1, TTR, PHB2, MYPN, ATP2A1, MPI, SERBP1, DES, GLRX5, ACTN2, HSPB8, HSPB1, MT-ND1, LAMA2, NIBAN1, FABP4, PCBP1, SELENOM, PDLIM1, CHMP1A, BDH1, CMYA5, RPS9, NDUFB3, ADIPOQ, SSR1, BOD1L1, LIMCH1, PCMT1, CYB5R3, ZDHHC5, DHRS7B, ALDH6A1, FOLR2, A1BG, GRHPR, COL15A1, NDUFAF8, RPL27A, CAT, ARPC4, AKR1B1, PPA1, BASP1, RRBP1, PRDX1, NUCB1, MT-ATP6, NFYA, AKT1S1, WBP11, RPL6, RCN1, SCN4A, ACO2, TUFM, THBS4, WDR1, PGM1, NAP1L1, COXFA4, C1QBP, GOLIM4, CHMP4A, TPM4, SUCLG2, LNPK, ATP6V1A, AHNAK, UQCRC1, CDC42BPB, COX6C, H2BC21, NT5C3A, PTGES3, IGF2R, OLA1, NDUFS2, USP14, POSTN, GARS1, TRIAP1, LTBP4, NDUFS4, PSMD9, CUL5, KIAA1671, TTC1, H1-4, AK2, CALD1, NAXE, BZW2, NUP62, WDR44, COX4I1, DDOST, CACNA2D1, SKP1, VAMP2, PBXIP1, BOLA3, TAGLN, CDC42, VAPA, CCT4, YAP1, SOD2, PRR33, GLO1, UQCRQ, CAP2, EHD1, CRYAB, SCCPDH, MSRB3, SMAD6, PYM1, XPO1, NDUFV3, LASP1, JPT2, STIM1, RPLP1, PCYOX1, DNAJC7, PTMA, NAP1L4, MYO18B, GLRX, GFER, ACYP2, EDF1, NIPSNAP2, SNAPIN, TIMM44, PCP4L1, UGGT1, CLIP1, SSPN, FABP3, NCBP1, KPNA6, ATP5F1B, HECTD1, HNRNPU, OXCT1, MSN, PSMC1, FH, NDUFB10, IGBP1, PLEC, TXNDC12, VCL, FAM107B, YWHAQ, ADI1, NOPCHAP1, XIRP2, NOL3, NDUFAB1, ABI3BP, HEXIM1, MDH2, SYNPO, CARHSP1, RAD23A, COX17, CDV3, VDAC2, BORCS7, UBXN4, NID1, VIM, LMOD2, YTHDF3, ARPP19, ACTR1A, COPS9, SGCD, PREP, MIA3, DRAP1, RPL7, JSRP1, ATP5F1E, MAST4, SNAP29, ATP5PF, OGN, CDK5RAP1, HBB, AVEN, NDUFV1, NDUFS3, EML1, ATP5IF1, TNNI1, CACNA1S, BTF3L4, SLC44A2, PXN, ENY2, STPG4, SMPX, STX12, RPLP2, APOE, GRIK5, NDUFA10, FUNDC2, CHD6, ALB, EEA1, TPP2, GPSM2, COPS4, REEP5, TPI1, SMG1, EMD, IGFN1, CCT7, ZBTB40, GPD1, RPS18, DPY30, CCDC9, MARCKSL1, COL1A2, ITGB1, PPP2R2A, PPP1R1B, MIX23, GMPR, RPL10, REEP1, NEDD8, HADH, CAV1, MORC4, UBAP2, ADSL, LRRFIP1, HSPE1, MDH1, GOT1, ACAA2, GOLM1, CDKN1B, MAPK1, HNRNPK, HAGH, COL6A2, PRDX2, PRKAG3, RUVBL1, DYSF, NDUFA2, UBQLN4, BOLA1, NME2, MT-CO2, PPP1CC, GAPDHS, UBE2L3, CAMK2D, SET, CSRP3, TUBB4B, FBXL17, NACA, CAPNS1, RPS19, SNTB1, CLTB, RPL29, VBP1, CMPK1, PDAP1, ATP5F1D, CASQ1, MSH4, EHD2, KPNA3, PDIA4, ARFGEF1, PDHA1, ZC3H18, HSPA1B, UCHL3, DYNLL2, AIMP1, AHCY, OMD, RAB7A, APOBEC2, KHSRP, TF, KRT7, MORF4L2, EEF2, SLAIN2, PPID, BANF1, ANKRD17, DEPDC1, TNNC2, FKBP1A, TNNT2, PRDX5, ANXA2, UQCR10, SNTB2, SAR1B, PGRMC1, CKB, MAVS, PSME1, NDUFS5, MYL12A, PKIA, CHMP5, RPS4X, ALYREF, MYL1, RPL14, NDUFA11, ITIH4, KCNG2, ANXA7, JPH1, RAB10, GDI2, ADD1, CAVIN2, PALM2AKAP2, GRB2, FBP2, CYCS, ETFDH, IDH3A, PEA15, COQ8A, SGCA, SPR, TRIM54, CAPN2, AGL, EIF4G1, MSRB2, ACP6, ENO1, ESD, CMC1, ERP29, PALMD, SLMAP, AHSG, SARNP, MAPRE2, COL2A1, TMEM268, SYNJ2BP, PROB1, DNAJB4, MYL11, ADIRF, ARHGDIA, THY1, TRIM72, COL14A1, GDI1, SLC25A11, TNNT1, TPT1, IDH2, SCN4B, ACTN3, NHERF2, BTF3, TUBA1A, SCOC, PDLIM7, ACADM, PI16, ANXA11, NUTF2, MYH7, VDAC1, EHBP1L1, CD59, RAN, CCT5, LRRC20, YWHAB, ANP32A, CD9, PRDX6, PPIA, EIF3J, CS, SZRD1, LEMD2, CNN1, HADHA, CALR, DYNLRB1, LSM4, PSMA3, IPO5, APOH, F2, STIP1, CAPRIN1, SUMO1, PEX14, PRKAR1A, MBP, LUM, RPL26, RPL5, EMC9, ECM1, CD5L, ARPC5L, GAPDH, SERPINC1, PA2G4, CP, SAR1A, FHOD1, RANBP3, SMTN, ITGA7, CMBL, TRANK1, MLIP, PAIP1, ADSS1, TLK2, NDUFB9, SMAP1, ANXA5, ALDH1B1, RPLP0, CAPN3, DPYSL2, ACTA1, NDUFA13, RPL10A, PLIN1, HRC, SUMO2, MT4, UBE2V2, BCL2L13, KIF21B, CAST, SYNM, PCNP, PEBP1, ALDH7A1, CACNG1, PSMF1, CDH13, TXNL1, SCARB2, DYNC1LI2, LMCD1, ARHGAP44, DUSP3, EWSR1, GNB4, ATP5PB, BCAM, ANP32E, LAMP1, NIT2, PFDN4, MAP4, AKR7A2, GATD3, RPS21, ORM1, FHL1, FIS1, GET3, TXLNB, CRAT, CORO6, KRT18, ECHS1, CCDC43, SNX12, FBN1, YWHAZ, TRIR, COX5A, SSR2, ANXA1, DBNL, ACADVL, HSPA5, NDUFS1, NDUFB8, LANCL1, SELENBP1, GSTZ1, MYOM2, HNRNPA2B1, CD82, PPP1R7, HNRNPDL, STX7, TUBB, SOD1, GPD1L, TRIP10, EPB41, KTN1, OXSR1, ATP5MG, RPS12, KLC1, COL3A1, TUBA4A, MRPL12, PLN, ANKRD2, PCBP2, ACIN1, PFDN1, ARL6IP5, PPP1R11, PSMA5, LAMB1, CAPZA2, DCAF6, APOA1, RPN1, RPL7A, ALDH9A1, SLC25A4, RNH1, PPP1R14C, PRKACA, PHKG1, TAGLN2, JCHAIN, UTP6, SMPDL3B, CNN3, LRRFIP2, SUCLA2, TSC22D1, ZFAND5, LMNB1, TSSC4, PRX, BAG3, CLINT1, MAP1B, MYOT, ACTG1, UBAP2L, EIF4H, PRKCSH, MYOC, CAMK2A, SLC25A3, SEPTIN9, GYG1, NNT, MYOM1, HACD1, FDPS, CDK2, SEPTIN11, CRIP2, AK1, DMD, RPSA, SMTNL2, CHCHD4, CRYZ, PDLIM3, RPL28, RCSD1, BIN1, LTA4H, PDIA3, SH3KBP1, LYSMD2, HYPK, LPP, CKMT2, SNAP23, BSDC1, ADD3, HOOK3, RPL15, MYH8, SEC61B, CYB5B, RHOA, UGP2, ZNF428, ICMT, RCN3, NSFL1C, HNRNPAB, DYNC1I2, HSPG2, SNCA, NENF, RPS20, GSTP1, CTTN, COPS8, ACADS, CAPN1, HSP90AA1, CARNS1, LDB3, TBCA, DCTN2, PITPNA, RWDD1, TIMM8A, SH3GL1, CYB5A, SDHB, HADHB, HSP90B1, METAP2, PPP1R12B, HMGN5, PSMD3, CRK, CISD1, EEF1D, KRR1, ANXA6, APOA4, DAG1, TIMCC, KHDRBS1, CLTA, ACBD7, CLU, MANF, HSPB6, PFKM, CHCHD3, SDHA, MYLK, HSD17B10, CEP162, EGLN1, PGP, RPS2, TAF6, UBQLN1, CNPY2, CLCC1, PRRC2C, CTSL, UQCRC2, CHMP4B, MRPL52, VIP, RPS8, TMEM38A, RPS6KA3, MYOZ2, LRRC63, UFM1, RPS16, ATP5ME, LRPAP1, RPL4, ALDH2, ST13, CKM, NES, FGB, PSMD1, TCAP, HMGN3, SOD3, FKBP3, PDIA6, PSMA2, HSPA9, ACTC1, HOMER1, COL6A1, FAM162A, P4HB, PNPO, ALDH4A1, UBC, CAND2, MAPRE3, SAMM50, COA4, GAMT, PRKAB2, PPP1R2, NDUFB4, PRKAR2A, HIBADH, SLC25A12, OTUD6B, PSMA7, KERA, ATP5MF, ATXN2, PPP3R1, ITPRID1, PPP1R1A, HSPA8, HNRNPM, AP2M1, LMNA, RPL30, CHCHD7, LETM1, PDLIM5, RPL35, MFAP5, RANBP1, PSMD14, HBS1L, EIF4EBP1, CHCHD2, LAP3, RTN4, RPS15A, MAP3K7CL, ALDOC, CAMK1G, CAVIN4, LZIC, CCDC12, MYH3, NPEPPS, ASRGL1, CAV2, TCP1, MAP7D1, ACADL, RAB11A, SETD7, MYL9, PGM3, MIEN1, RRAGC, EEF1G, FABP5, SH3BGRL, PSMD6, CFAP68, SPARC, LMO7, MGST3, PRXL2B, GYS1, AMPD1, ETFB, EPB41L2, NDUFC2, PPP2R1A, BGN, MACROD1, EEF1A2, LAMC1, ZFAND6, COQ9, CNBP, H2AC20, AMBP, CD36, PSMB6, EIF4A2, HP, SPTBN1, MYBPH, AGPS, ITGB1BP2, PSMB4, CCDC124, PYGM, AFDN, GPD2, CD34, JPH2, PERM1, OBSCN, PRORP, RPS17, NPM1, LAMB2, ENSA, NDUFV2, ARFGAP2, S100A1, RPL12, MYBBP1A, CD81, DDRGK1, TACC2, VPS4A, CD44, CAV3, ACSL1, ISCU, DDB1, TNNC1, DNAJB2, PPP1R12A, NDEL1, MYH4, CEP250, ATP5PO, PROC, VAMP5, NDUFB7, UCHL1, PSMA4, AIDA, ACY1, PFN1, FHL3, PC, COL5A3, EEF1B2, SYMPK, RPN2, XPO4, TOR1AIP1, YWHAG, SELENOH, IGFBP7, SLC7A6OS, VAMP3, SFPQ, RPL8, TPPP3, SDHC, EEF1A1, TMSB10, PSMD4, TLN2, CCT8, A2M, SCN2A, TRIM55, SH3BGRL3, PIN1, IRS1, CALU, ASPH, PPP1CB, AKAP12, TNNI2, SPTAN1, RACK1, NDUFS8, HMGN1, UBE2V1, JPT1, F10, GSTO1, SUCLG1, MARCKS, PFDN6, DARS1, LEMD3, CAVIN3, CEP170, FANCI, ERH, HRG, BORCS6, SYNPO2L, RPL27, BCAP31, MIF, TPD52, CCDC9B, EIF2S2, LGALS1, PARK7, LDHA, HDGF, TST, PODXL, MYH13, CFL2, EIF4G3, TXNDC5, UBE2D2, SLTM, CCT2, FLNC, PSMD2, LYSMD1, PEX19, UBA1, CANX, TNNT3, DCN, HMGB1, PRDX4, CCDC6, CKAP4, PKM, COX5B, RPL19, MYBPC2, AGPAT2, NDUFB11, PTMS, YBX3, COL6A3, PTER, VCP, NUCKS1, PRMT1, RPL18A, RYR1, CLEC3B, NMT1, RPL13, PPP1R14B, CRYBG3, RTN2, PDCD6IP, KPNB1, ZBTB38, G3BP2, TXN, ALDOA, IMMT, PVALB, MYOM3, TMEM109, MYL2, PPP3CA, UNC45B, PDCD5, PALM, DDX1, PSMC3, H1-3, CSTB, CLTC, SMTNL1, PVR, HHATL, CYB5R1, MYL4, FNIP2, SYNPO2, ADGRL3, UBE2B, DLST, SLC12A2, ACYP1, MYL6B

Column: 41598_2022_21466_MOESM1_ESM.docx-1-Gene
Caption: M. The total number of reads generated by RNA-Seq are reported in Supplementary Table **S1**  Supplementary Information 1
Genes (17): SSR1, CD9, MYL1, RIDA, HSP90B1, HNRNPD, ACTN1, MYH2, DDAH2, SNTB1, HSD17B10, SPARC, ACBD7, RPS25, HBS1L, MYBPH, PACSIN3

Column: 41598_2022_21466_MOESM1_ESM.docx-2-Gene
Caption: M. The total number of reads generated by RNA-Seq are reported in Supplementary Table **S1**  Supplementary Information 1
Genes (16): ACADS, CRYAB, MYH7, SNTB1, HNRNPD, RCN1, ATP1A3, SNAP29, MYH1, UQCRFS1, MYH2, CAMK2A, MYH4, HSD17B10, RCN3, NEB

Column: 41598_2022_21466_MOESM1_ESM.docx-3-Gene
Caption: M. The total number of reads generated by RNA-Seq are reported in Supplementary Table **S1**  Supplementary Information 1
Genes (9): RPS17, MYL1, NDUFS3, CAMK2A, TMEM263, MYBPH, ACTN1, TUBA4A, SPARC

Column: 41598_2022_Article_21466.nxml--Gene
Caption: Control vs CV + M due to the reduced number of identified DEGs. Table **1**  Identified DEGs by functional analysis with Cytoscape software for comparisons Control vs CV and Control vs CV + R, its respective functional description and Log2 FCAGPAT2ACSM2BAPOA1APOECNEP1R1ACOX3NDUFAB1PNPLA2MLYCDPLBD1CYP2E1TYSND1ACBD4ECHS1SOD1DNAJC15PPARDHSD17B8PISDACADVLCHPT1ECHDC2PEX5GPX4ACADLACOT8LPCAT3SIRT3PEX7ACADSCPT1BTREX1PCCACIDEAPPP2R5APCCBHADHTECRPHYHSOD2ACSS2APODHADHABRCA1MGST2LPLC3RPS21RPL39RPS12RPL35NLRP3SCDCES1
Genes (54): LPL, SCD, TREX1, BRCA1, PISD, MLYCD, PHYH, PCCB, ACOT8, ACSS2, RPS12, RPL39, MGST2, ACADVL, DNAJC15, ACADL, ACBD4, APOA1, AGPAT2, PPP2R5A, NDUFAB1, PPARD, PLBD1, HSD17B8, PEX5, CHPT1, CPT1B, SOD2, APOD, GPX4, RPS21, HADHA, CES1, CIDEA, SOD1, PNPLA2, PCCA, CNEP1R1, TYSND1, ACOX3, ACADS, APOE, NLRP3, TECR, ECHS1, C3, PEX7, ECHDC2, ACSM2B, CYP2E1, RPL35, SIRT3, HADH, LPCAT3
